Source: Rummagene, which extracts columns of genes from supplementary tables. Genes are given as human symbols even where the study used another organism, and not in the table's order.

Genes (10): C9, C7, PLAC8, C2, SUPT20H, C4A, C6, C12orf57, C3, C5
Column: main.nxml-Table_4-Unnamed_0

Paper: PMC11525751
